Paper: PMC10320466
Gene lists read by software from the paper's tables and supplementary files (Rummagene). Names were converted to human gene symbols, whatever the organism studied; row order is not kept.

Column: ccr-22-2213_supplementary_data_figures_s1-s6_and_tables_s1-s6_suppds1.pdf-1-Genes
Caption: G7 trial design; demographics; tissue types; gene names; displayed data from additional analyses; statistical data  Click here for additional data file
Genes (59): AKT3 ANP32B ATM BATF BCL2 BCL6 BLK CCR2 CD160 CD19 CD2 CD28 CD38 CD3E CD3G CD6 CD8A CD8B CSF2 CTLA4 CXCL13 CXCR6 DOCK9 EWSR1 FEZ1 FLT3LG FOXJ1 FOXP3 FUT5 GATA3 GZMM ICOS IFNG IL12RB2 IL17A IL17RA IL26 LAIR2 LTA LTK MAF MPPED1 MS4A2 NCR1 NEFL NFATC4 NUP107 PDCD1 PMCH PRF1 REPS1 RORC SMAD2 STAT4 STAT6 TARP TBX21 TNFRSF17 USP9Y

Column: ccr-22-2213_supplementary_data_figures_s1-s6_and_tables_s1-s6_suppds1.pdf-2-Unnamed_1
Caption: G7 trial design; demographics; tissue types; gene names; displayed data from additional analyses; statistical data  Click here for additional data file
Genes (21): CCL7 CD1B CD1E CD68 CTSG CXCL5 F13A1 FPR2 IDO1 KIT LAMP3 MARCO MME MS4A2 OAS3 PRG2 PTGDR2 SMPD3 SYT17 THBS1 TPSAB1

Column: ccr-22-2213_supplementary_data_figures_s1-s6_and_tables_s1-s6_suppds1.pdf-2-Unnamed_3
Caption: G7 trial design; demographics; tissue types; gene names; displayed data from additional analyses; statistical data  Click here for additional data file
Genes (8): CCL17 CCL22 CCR3 CD209 CHIT1 CSF3R IL21R IL3RA
